Paper: PMC9821264
Source: Rummagene, which extracts columns of genes from supplementary tables. Genes are given as human symbols even where the study used another organism, and not in the table's order.

Column: jcm-12-00325.nxml--Pathological_Diagnosis
Caption: drug discontinuation, there were 12 surgical CRs, 4 drug-induced CRs, and 6 long-term responders (**Table 1**)  Clinical characteristics of 22 patients before the AA-TKI discontinuationOSLMSD-TGCTUPSChS IIIDFASPSES
Genes (5): CFD, HMBS, MID1, STS, TP63
